Source: Rummagene, which extracts columns of genes from supplementary tables. Genes are given as human symbols even where the study used another organism, and not in the table's order.

Genes (14): ITGB5, P4HB, PEX2, CXCL2, MARCKSL1, SUZ12, CRYL1, SMC4, SEC13, SHPRH, TTF1, ZRSR2, TLK2, ALKBH7
Column: 12974_2022_2627_MOESM11_ESM.xlsx-B_Cell_d60_Enrichr_Table-GO_Biological_Process_2021_Genes
Caption: significantly enriched pathways at each timepoint for the individual cell types (See Additional file **11**)  Additional file 11. List of all pathways identified using Enrichr for microglia and B cells at individual timepoints as identified in Fig. 6C, D

Paper: PMC9635187
